Paper: PMC10832490
Gene lists read by software from the paper's tables and supplementary files (Rummagene). Names were converted to human gene symbols, whatever the organism studied; row order is not kept.

Column: mmc2.xlsx-unique_ferrogene-geneNames
Genes (240): ABCC1, ACO1, ACSF2, ACSL3, ACSL4, ACVR1B, AGPAT3, AIFM2, AKR1C1, AKR1C2, AKR1C3, ALB, ALOX12, ALOX12B, ALOX15, ALOX15B, ALOX5, ALOXE3, ANGPTL7, ANO6, ARRDC3, ASNS, ATF3, ATF4, ATG13, ATG16L1, ATG3, ATG4D, ATG5, ATG7, ATM, ATP5MC3, ATP6V1G2, AURKA, BACH1, BAP1, BECN1, BID, BMAL1, BNIP3, BRD4, CA9, CAPG, CARS1, CAV1, CBS, CD44, CDKN1A, CDKN2A, CDO1, CEBPG, CHAC1, CHMP5, CHMP6, CISD1, CISD2, CS, CXCL2, CYBB, DDIT3, DDIT4, DNAJB6, DPP4, DRD4, DRD5, DUOX1, DUOX2, DUSP1, EGFR, EGLN2, EIF2AK4, EIF2S1, ELAVL1, EMC2, ENPP2, EPAS1, FADS2, FANCD2, FBXW7, FH, FLT3, FTH1, FTL, FTMT, G6PD, GABARAPL1, GABARAPL2, GABPB1, GCH1, GCLC, GDF15, GLS2, GOT1, GPT2, GPX2, GPX4, HAMP, HAVCR1, HBA1, HELLS, HERPUD1, HIC1, HIF1A, HILPDA, HMGB1, HMOX1, HNF4A, HRAS, HSD17B11, HSF1, HSPA5, HSPB1, IDH1, IFNG, IL33, IL6, IREB2, ISCU, JDP2, JUN, KEAP1, KLHL24, KRAS, LAMP2, LONP1, LPCAT3, LPIN1, LURAP1L, MAFG, MAP1LC3A, MAP3K5, MAPK1, MAPK14, MAPK3, MAPK8, MAPK9, MIOX, MT1G, MT3, MTDH, MTOR, MUC1, MYB, NCF2, NCOA4, NF2, NFE2L2, NFS1, NGB, NNMT, NOS2, NOX1, NOX3, NOX4, NOX5, NQO1, NRAS, OTUB1, OXSR1, PANX1, PCK2, PEBP1, PGD, PHKG2, PIK3CA, PLIN2, PLIN4, PML, PRDX1, PRDX6, PRKAA1, PRKAA2, PROM2, PSAT1, PTGS2, RB1, RELA, RGS4, RIPK1, RPL8, RRM2, SAT1, SCD, SCP2, SELENOS, SESN2, SETD1B, SIRT1, SLC1A4, SLC1A5, SLC2A1, SLC2A12, SLC2A14, SLC2A3, SLC2A6, SLC2A8, SLC38A1, SLC3A2, SLC40A1, SLC7A11, SLC7A5, SNX4, SOCS1, SP1, SQSTM1, SRC, SRXN1, STAT3, STEAP3, STMN1, TF, TFAP2C, TFR2, TFRC, TGFBR1, TLR4, TMBIM4, TNFAIP3, TP53, TP63, TRIB3, TSC22D3, TUBE1, TXNIP, TXNRD1, UBC, ULK1, ULK2, VDAC2, VEGFA, VLDLR, WIPI1, WIPI2, XBP1, YWHAE, YY1AP1, ZEB1, ZFP36, ZFP69B, ZNF419

Column: mmc4.pdf-0-Unnamed_0
Genes (58): ABCA10, ABCA5, ANLN, ARF6, ARIH2, ASF1B, AURKB, BAK1, BIRC5, BMAL2, BTNL9, CCNA2, CCNB1, CCNB2, CDC20, CDCA5, CDCA8, CKS2, CLIC1, COL7A1, E2F1, ECT2, FBXO9, FEN1, H1-2, H2AC6, H2BC5, H4C8, IQGAP3, KIF11, KIF20A, KIF2C, KIFC1, KPNA2, LMNB2, MCF2L, MCM6, MELK, MRPL15, MYEF2, NEK2, NT5E, PMAIP1, PTTG1, PTTG1IP, RALA, RAP2B, SACK1D, SARM1, TAGLN2, TBC1D2, TK1, TOP2A, TPX2, TRIM14, UBE2T, WDR6, WNT7B

Column: mmc7.docx-0-Antibody
Genes (9): ACSL4, BMAL2, GAPDH, GCLC, GPX4, KLF4, POU5F1, SLC7A11, SOX2

Column: mmc8.docx-0-Ferroptosis_Gene
Genes (71): ACSF2, AKR1C3, ALB, ALOX12, ALOX5, ARRDC3, ATG3, ATG4D, ATG5, ATM, BACH1, BID, BNIP3, CA9, CAPG, CAV1, CDO1, CISD2, DDIT4, DRD4, DUOX1, DUOX2, EGFR, EIF2S1, ELAVL1, EPAS1, FANCD2, FH, FLT3, FTH1, FTL, GABARAPL2, GLS2, HELLS, HMGB1, HSD17B11, HSF1, HSPA5, HSPB1, IDH1, LONP1, MT3, MTDH, NFE2L2, NNMT, NRAS, OXSR1, PANX1, PCK2, PEBP1, PGD, PHKG2, PIK3CA, PML, PRDX6, PRKAA2, PTGS2, SETD1B, SLC2A1, SLC2A3, SLC7A11, SLC7A5, SNX4, STMN1, TF, TNFAIP3, TUBE1, UBC, ULK1, ULK2, WIPI1

Column: mmc8.docx-0-lncRNA
Genes (63): ABCA10, ABCA5, ANLN, ARF6, ARIH2, ASF1B, AURKB, BAK1, BIRC5, BMAL2, BTNL9, CCNA2, CCNB1, CCNB2, CDC20, CDCA5, CDCA8, CKS2, CLIC1, COL7A1, E2F1, ECT2, FBXO9, FEN1, GRIN2D, H1-2, H2AC6, H2BC5, H4C8, IQGAP3, KIF11, KIF20A, KIF2C, KIFC1, KPNA2, LMNB2, LYPD3, MCF2L, MCM3, MCM6, MELK, MRPL15, MYEF2, NEK2, NT5E, PMAIP1, PTTG1, PTTG1IP, RALA, RAP2B, SACK1D, SARM1, SIDT2, SORBS2, TAGLN2, TBC1D2, TK1, TOP2A, TPX2, TRIM14, UBE2T, WDR6, WNT7B

Column: mmc9.docx-0-id
Genes (8): ARF6, ARIH2, BMAL2, MYEF2, SACK1D, TAGLN2, TBC1D2, WNT7B
